Paper: PMC11853609
Gene lists read by software from the paper's tables and supplementary files (Rummagene). Names were converted to human gene symbols, whatever the organism studied; row order is not kept.

Column: 13046_2025_3338_MOESM3_ESM.xlsx-Sheet1-id
Genes (13): CCNL2, DDX19A, ELFN1, ENO3, KIF7, MRM1, NFKBIE, OTP, PHACTR3, PHF8, RASA3, SKIC2, ZIC5

Column: 13046_2025_3338_MOESM3_ESM.xlsx-Sheet2-id
Genes (10): CCNL2, DDX19A, KIF7, MRM1, NFKBIE, OTP, PHACTR3, PHF8, SKIC2, ZIC5
